Paper: PMC10239578
Gene lists read by software from the paper's tables and supplementary files (Rummagene). Names were converted to human gene symbols, whatever the organism studied; row order is not kept.

Column: 12905_2023_2420_MOESM2_ESM.docx-0-Gene
Caption: PS group, with a FC > 2 and P < 0.05 (Additional File Table **S2**)  Additional File Table 2: List of 32 differentially expressed genes in PR vs. PS
Genes (32): AKT3 BIRC3 CACNA1H CCND1 CCND2 CCND3 COL2A1 DUSP10 EFNA5 ETV4 FGF11 FGF9 HOXA9 IL1RAP IRAK2 ITGA8 ITGB8 JAG2 KLF4 NGF NUPR1 PDGFRA PITX2 RAC3 RELN SFRP4 SHC3 SMAD9 SOCS2 WNT10A WNT2B ZBTB16
